Gene lists read by software from the paper's tables and supplementary files (Rummagene). Names were converted to human gene symbols, whatever the organism studied; row order is not kept.

Genes (7): MMP10 MMP12 MMP2 MMP3 TIMP1 TIMP3 TIMP4
Column: 43856_2024_Article_558.nxml-Table_2-Unnamed_0; 43856_2024_558_MOESM2_ESM.docx-6-Unnamed_0; 43856_2024_558_MOESM2_ESM.docx-7-Unnamed_0

Genes (6): MMP10 MMP12 MMP2 MMP3 TIMP1 TIMP4
Column: 43856_2024_558_MOESM2_ESM.docx-3-Unnamed_0

Paper: PMC11211460
